Paper: PMC10027397 (part 1 of 2)
Gene lists read by software from the paper's tables and supplementary files (Rummagene). Names were converted to human gene symbols, whatever the organism studied; row order is not kept.

Column: JMV-95-0-s002.xlsx-All_DEGs-Unnamed_4
Caption: as the stage of cell cycle using the Seurat platform 45 (Supporting Information: Figure **S1**)  Supporting information  Click here for additional data file
Genes (83): CALM2 CD44 GLRX MT-ND3 HLA-DMA PPIB YBX1 H1-3 HSP90B1 CD79B LAPTM5 NKG7 CCL4 ARID5B RPL22L1 CD70 ZFAND6 HSPD1 CCL5 ADA MT-ATP6 HLA-B SOX4 ISG15 MS4A1 CORO1A TNFRSF17 H4C3 CD63 MANF CYBA N4BP2L2 PNRC1 HSPB1 PLAC8 HLA-DRA TUBA1B HLA-DPB1 CD74 H2AZ1 NUCLEOLIN ABCB10 SCAND1 NENF DUT SUB1 FABP5 CD48 PLIN2 ARL6IP5 CALR PCLAF PDK2 UBE2S VOPP1 DENND10 MACF1 MRPL41 MT-CO3 MRPS6 MZB1 CD99 MTDH WSB1 PPDPF FCER2 IGF2BP3 DCXR NME1 HSP90AB1 XBP1 REEP5 RANBP1 HMGB2 MAP1LC3B CD79A EIF4A2 MARCKSL1 COTL1 ITM2C PRDX5 ZFAND5 GLUL

Column: JMV-95-0-s002.xlsx-All_DEGs-Unnamed_8; JMV-95-0-s002.xlsx-All_DEGs-Unnamed_16; JMV-95-0-s002.xlsx-Host_DEGs-Unnamed_16
Caption: as the stage of cell cycle using the Seurat platform 45 (Supporting Information: Figure **S1**)  Supporting information  Click here for additional data file
Genes (74): HSP90B1 TPI1 MANF CD79B HERPUD1 CCL3 SFN TMSB10 BTG1 BTG2 CORO1A MS4A1 ARPC2 RNASET2 ING1 XBP1 STAT1 MX1 MZB1 CALR B2M DUSP2 RGS1 MEF2C TMSB4X HSPA5 MT2A ID3 H4C3 LGALS1 CD48 PDIA6 CD79A ARHGDIB CD27 NFATC1 GSTP1 HSPD1 IFI6 SUB1 CARS2 SPCS1 SGK1 HLA-C BIN1 PSMB9 DBI HLA-A IFI16 SEC61B HLA-B CCL4 TERF2IP CTSC CYBA ISG20 SRGN MYL12A CLIC1 CSKMT TNFRSF17 PPIB H3-3A IFI44L H1-3 HLA-E MTDH CLEC2D SPCS2 HMGB1 MIER2 VIM MAP1LC3B EVI2B

Column: JMV-95-0-s002.xlsx-All_DEGs-Unnamed_12; JMV-95-0-s002.xlsx-Host_DEGs-Unnamed_12
Caption: as the stage of cell cycle using the Seurat platform 45 (Supporting Information: Figure **S1**)  Supporting information  Click here for additional data file
Genes (138): CAP1 PMAIP1 MT-ND1 CARS2 CD70 GRN BASP1 MIER2 GLRX5 MT-CYB RPL12 CANX HLA-C CCR7 SOX4 TYMP TMBIM6 EID1 JUN NCOR2 BIN1 REEP5 MRPL41 RAP1B B2M ARID5B VMP1 SELENOT VOPP1 ATP5IF1 IGF2BP3 BTG1 MRPS6 CFL1 CD74 HLA-A HLA-E CALM2 SFN MT-ND5 DDX17 ACTG1 GLUL COPE CBX6 CD44 MBD4 HSPB1 HLA-DQB1 PLIN2 MT-CO3 MYL12A CD99 WDR83OS TMSB10 ISG20 BCL2 HLA-DRA MX1 TSPO TIFA RAP1A DCXR ARL6IP5 BCL2A1 FTL CTSC GPBP1 S100A6 HLA-DMA RPSA PRDX5 H3-3B CLDND1 SGK1 SCAND1 SUMO2 AKAP13 TAP1 DENND10 HNRNPA0 ING1 ADA ARLN MT-ND4 RPL18A IFI44L MARCKSL1 TNFAIP8 HLA-DPB1 CD63 CCNI S1PR4 MYL6 NFKBIA DUSP4 CD53 SH3KBP1 LGALS3 PTEN ISG15 NFATC1 RGS10 CYTIP CLIC1 BST2 YBX1 N4BP2L2 MT-ND2 ZFAND5 PSMB9 UBE2K ARPC3 CFLAR MORF4L1 RPL22L1 LAPTM5 RNASET2 IFI6 HLA-DQA1 ABCB10 MCUB H4C3 MACF1 NENF PNRC1 TPI1 ZFAND6 ATP5MC2 RPL37 SRGN HLA-B ZFP36 STAT1 SLC5A3 PKM RPL35 DST

Column: JMV-95-0-s002.xlsx-All_DEGs-Unnamed_20; JMV-95-0-s002.xlsx-Host_DEGs-Unnamed_20
Caption: as the stage of cell cycle using the Seurat platform 45 (Supporting Information: Figure **S1**)  Supporting information  Click here for additional data file
Genes (86): SOX4 FABP5 NENF ISG15 MT-CO3 HMGB2 TUBA1B MARCKSL1 PRDX5 MACF1 HLA-DMA DCXR FCER2 NUCLEOLIN H1-3 MRPL41 MT-ATP6 ID3 HLA-DRA PPDPF CALM2 ARID5B HLA-DPB1 CORO1A CD48 MS4A1 WSB1 H2AZ1 ABCB10 SUB1 CD63 PLAC8 ZFAND5 CYBA UBE2S TNFRSF17 HSP90AB1 MANF HSPD1 CD70 HSP90B1 CCL5 CCL4 SCAND1 HSPE1 CD99 HSPB1 PNRC1 REEP5 NME1 DUT CD79B GLUL RANBP1 LAPTM5 GLRX CD44 ZFAND6 SEC61B CD79A CD74 MZB1 N4BP2L2 VOPP1 PDK2 MT-ND3 HLA-B MAP1LC3B ARL6IP5 COTL1 IGF2BP3 CALR PLIN2 MTDH YBX1 XBP1 MRPS6 EIF4A2 PCLAF ITM2C DENND10 RPL22L1 H4C3 PPIB NKG7 ADA

Column: JMV-95-0-s002.xlsx-Host_DEGs-Host_differentially_expressed_genes_FC_1_5_adjusted_p-value_0_05
Caption: as the stage of cell cycle using the Seurat platform 45 (Supporting Information: Figure **S1**)  Supporting information  Click here for additional data file
Genes (45): CD79A MTDH MIER2 EIF4A2 PLAC8 CORO1A BIN1 CD27 H4C3 SFN MAP1LC3B TNFRSF17 ARHGDIB CARS2 ITM2C ABCB10 ID3 TUBA1B MZB1 UBC FABP5 MANF HSPB1 ING1 GLUL CYBA SPCS1 CALM2 CD48 GLRX SUB1 MRPL41 FCER2 SGK1 GPX4 TERF2IP IGF2BP3 ARL6IP5 COTL1 HMGB2 NFATC1 MS4A1 CD44 ARID5B PPIB

Column: JMV-95-0-s002.xlsx-Host_DEGs-Unnamed_4
Caption: as the stage of cell cycle using the Seurat platform 45 (Supporting Information: Figure **S1**)  Supporting information  Click here for additional data file
Genes (111): NME1 CSTF2 GLUL CALM2 SLC5A3 PPDPF SH3KBP1 ITM2C ZFAND6 H2AZ1 H4C3 TYMP XBP1 SDF2L1 HLA-DMA TUBA1B ANXA1 CCL5 CORO1A PNRC1 MACF1 MAP1LC3B HLA-B ABCB10 LGALS3 PCLAF UBE2J1 SCAND1 PLIN2 WSB1 CD63 VOPP1 CD99 CD44 FABP5 GNG7 MARCKSL1 NENF RANBP1 RPS4Y1 SPCS1 CALR UBC CHI3L2 HSP90B1 ID3 HLA-DRB1 S100A6 HLA-DPB1 BTG1 COTL1 GLRX CRELD2 PMAIP1 UBE2K REEP5 ARL6IP5 PDK2 CD79A CBX6 HMGB2 PLAC8 ATP6V0E1 BCL2A1 CCL4 GBP2 EIF4A2 EAF2 VMP1 UCP2 IFI27 ZFP36 ARID5B ZFAND5 YBX1 MZB1 ISG15 ADA HSPB1 SUMO2 DUT HLA-DRA MRPS6 PPIB MANF CD70 FCER2 NCOR2 SUB1 UBE2S TNFRSF17 OARD1 IGF1 CYBA CPNE3 DENND10 JUN PRDX5 PERP CD48 ATP5IF1 IGF2BP3 MRPL41 MTDH NKG7 DCXR SOX4 CD79B HLA-A MS4A1 CLDND1

Column: JMV-95-0-s002.xlsx-Host_DEGs-Unnamed_8
Caption: as the stage of cell cycle using the Seurat platform 45 (Supporting Information: Figure **S1**)  Supporting information  Click here for additional data file
Genes (72): UBC CORO1A MTDH CTSC CARS2 ID3 MAP1LC3B SPCS1 SRRT TNFRSF17 SAP18 CYBA BTG1 RPL7A MT-ND2 B2M NAXD USP10 SFN RPL37 CD27 MT-ND4 ARHGDIB RPL12 LTBP3 SSR2 NFATC1 ATF6B LGALS1 EIF4A2 MZB1 H4C3 TMSB10 SUB1 TBCD UBB ECPAS PLAC8 TERF2IP SEC61B HLA-C MT-ND1 UNKL GPX4 RPSA ARPC2 SGK1 MIER2 ING1 CD79A TRUB2 CCL3 TMSB4X RPL18A CD48 PPIB DNAJB6 MT-CO1 BIN1 BRD3 TUBB4B SERPINB6 PFN1 RPL35 CLIC1 MT-ND5 TPI1 SRGN WDR5 LY6K EPM2AIP1 ISG20

Column: JMV-95-0-s003.xlsx-Table_S2-Table_S2_The_genesets_used_in_this_study
Caption: are selected. All genesets used in this study are provided in Supporting Information: Table **S2**  Supporting information  Click here for additional data file
Genes (496): HTT RPS7 ZFAND6 ESR1 ACTR3 CCDC174 MGAT5 TIFA MKX FOXO3 PIGY RANBP9 RELL2 UPK3BL1 SNAI3 VIPR1 NET1 SLC33A1 KIF3B PRPF19 PRPSAP2 FBXO17 BTBD2 SLC2A5 STAT3 GSTP1 GPR68 NIBAN3 BHLHE40 TESPA1 ELK3 DUSP5 HERC6 CPPED1 SBF2 HSD17B6 SPIB ZSWIM6 RUNX1 ST3GAL5 NRROS SPTLC3 SLC37A2 FUT7 SLC41A3 SLC35H1 SLC2A6 CSTF2T VOPP1 CD226 VPS72 OVOL1 CENPU NT5C1A KLHL29 MAPKAPK2 RUNDC1 ASAP1 ITGB1 CEP68 SPDYE2 BRD3 TOR1AIP1 SYCP2L TTC39C RPL37 CIITA NUF2 ASB2 MITD1 SLC1A4 NUFIP1 DNAH1 FHIP2A LRRC43 SOCS3 ERCC1 GPR150 NOS1AP SP140 CCDC121 TP73 CHEK2 AKNA TNIP3 MANBAL NDFIP1 ADAT3 EIF3E RPS19BP1 RFFL CASP7 CTNNBL1 ALOX5AP THAP12 TARS2 GBA1 S100B SPDYE2B TMEM212 KCNK2 WDR36 C8orf58 EHBP1L1 CEP72 CRYM ARID3B SLC34A1 ZFYVE26 PPFIBP2 PIANP SH2B3 GPR88 ERLIN2 EHF DENND4A MIDEAS TOR1AIP2 CD83 TUBA8 STBD1 HHLA2 ABCA3 CA13 MRPL30 LIME1 ELF1 HNRNPUL1 NDUFS3 GPR25 TRAF3IP3 SCGB1D2 OXR1 MPEG1 ASXL1 MRPS31 PPM1M FGL2 WNT2B CARM1 ILF3 CEP97 NME1 EGR2 CDKAL1 NUDT1 DNTTIP2 THG1L TMEM109 CLEC2D SMARCAL1 FCRL5 KBTBD4 AIM2 MYO1E ATP13A3 SCGB1D4 GRN SBNO1 NPIPB5 DMAP1 RAB38 DEF8 LCE3D RNASE6 ETV5 ALDOC AP3M2 BLK CD200R1 ATAD2B PACSIN1 SSBP1 SUPT7L RB1 LAT2 ATXN1L NR3C1 PSMB8 SLC43A3 ADGRG5 CCR5 AMT MTG1 FILIP1L FAM89B RXFP4 CIRSR RALGDS EIF4E MCUB HELQ UPF2 IL6R DDX60 RHEX TTYH2 SCAMP4 TREX1 BIRC2 PPP2R2C ENTPD1 NPAS4 GFRA4 CLDN1 ARAP1 CUEDC1 WDR74 GVQW3 TIPARP DTHD1 CDH1 APBB1 NPIPB12 USF1 JCHAIN CCL4 PPCDC TNFSF14 LZTFL1 TMEM107 CD209 VIM ZNF592 FBXO5 UGT8 PHF19 MEF2A CD68 CCL3 MDM2 RXFP3 EIF4ENIF1 TBL1XR1 SAA2 GPR31 CFAP91 IL19 TIAL1 LAMP3 ARHGEF3 HSCB WIPI2 LIN52 RBBP5 PYURF CD86 CLEC17A ZNF791 EPN1 GNG2 TWF2 FOXO1 STOML2 S1PR1 SCAMP1 CLINT1 PACC1 DGAT2 ATF3 DCP1A STX16 NEURL4 MPDU1 CCDC126 RUNX3 DCAKD BANK1 ERP29 TBC1D1 TBC1D19 NME1-NME2 DGLUCY NSUN6 POLDIP3 STAT2 LPIN1 TLN2 ZEB1 GPX4 HECTD1 GPR18 IL2RA GRK2 GPALPP1 PKM PARP15 GPR132 CYBC1 LRRK2 IGFLR1 ADCK2 NPIPB13 MMACHC HSP90B1 KSR1 CYB5R4 IPCEF1 RABGAP1L CD47 CENATAC CD300A SLC4A1AP HNF1B DNM1L PPP1R15A EFCAB12 TUBB6 SP110 SNRPE MAP1LC3B2 HDHD3 PNOC LYZL6 LSP1 GEMIN7 TMEM229B AFF3 ARL5B NPIPB6 YJU2B CLEC7A TENT4B ITGB7 SF3A3 NPIPB4 KCNQ5 IRAG2 PDCD4 RGS3 LILRB1 ZNF490 MTF2 UCP3 KCTD5 NPIPB3 HERC1 ZBP1 TEX44 TG SMG6 SELPLG MT2A PTGES3L-AARSD1 NPAT IRF5 BCAR3 EPC2 DYNLT1 SAA2-SAA4 COPS4 SHOC1 CREM ZNF296 CPO TUT1 CCL4L2 HMOX1 SLC4A4 TAGAP CRYL1 MAPK1 SEPTIN2 RIPOR2 CD28 APOF USP30 HDAC3 SNTB2 ADAP1 SP100 GPN1 PAFAH2 ALDH6A1 MFF SYTL3 MEN1 ST7 APOL2 PRDM1 NMT1 RAD51B ITGAE LY9 NPIPB9 RNF149 MRPL44 SMG7 MRPS18C SCRN3 HLA-DMB UMODL1 CHRAC1 OR51E2 CLN5 PMFBP1 CNPY3 PFKFB3 RGS5 SDCBP2 SPAG7 PTAFR TFG DRC2 SYNE1 NPIPB8 SELENOH GPR15 PLD4 AICDA CTLA4 PDCD1LG2 SCAMP2 HNRNPA0 IL16 AUH FCER2 ZNF717 SNRPB2 SAMD3 TACO1 SETD6 TACSTD2 BLOC1S5 TTLL4 CCL15 TBL3 LYL1 DNASE1L3 FCHO1 NCF2 KIAA1217 RABGGTA TBC1D4 PCMTD2 ATM MAP2K5 HMCES FRMPD2 IL10 HERC3 TSHR SMTNL1 MAD1L1 FAM107B MACC1 COX16 CCAR2 HDLBP ARSB COA1 MRM2 INTS12 GSTCD PSENEN FRA10AC1 NPIPB11 RTTN MAP2K1 RHOF VPS51 DDR2 SFT2D3 C19orf53 RSBN1L GABPB2 PLEKHA1 TM9SF3 SLC35B2 MX2 SEPTIN9 ERO1B POLR3B DNAJC18 CNOT6 SLC36A1 PRKRIP1 SRF PDE1A MAN2A2 DOP1A TMPRSS13 NEK6 ZNF516 UTP3 DNAJC5B TMEM116 CTSZ PKIG SERPINB9 UPK3BL2 RNF213 PRDM10 MTOR KMT2C TMEM62

Column: JMV-95-0-s003.xlsx-Table_S2-Unnamed_1
Caption: are selected. All genesets used in this study are provided in Supporting Information: Table **S2**  Supporting information  Click here for additional data file
Genes (496): TCF4 PAFAH2 USH1G NPIPB13 EMILIN1 TPH2 ARL14EP VPS29 TMEM208 PDSS2 NCBP3 RERE NET1 COX16 PIGX ARHGAP30 SLC38A9 TTC21A EIF1B NPIPB9 GTPBP10 LARGE1 SORT1 METTL15 NBEAL2 KIF13A CTTN GRAP2 CSTF2T LIN54 SSR1 MLX LTA4H E2F4 EFNA4 ABCC11 COL16A1 IL17RA PHF20 SGSH TTC21B ADAP1 FCRL4 ZKSCAN3 EVC CHCHD2 SEC22B C5orf34 ANKRD13C TMEM115 ZNF500 PRPF40B PLCXD2 TARS3 PLEKHA1 RPS8 MAD2L1BP LRRC59 LRRC34 MRPS22 DNAJC2 CATSPER4 WDR81 TMEM212 TMEM229B GPR141 POLR2C NLE1 TRIAP1 MGAT5 INAVA CAND1 TTC5 TBL3 NPIPB8 MIPEP DEF8 CCDC30 H4C3 APBB1 NCKAP1 RBBP5 IFI16 PLEKHA6 INTS12 CHPF2 XPC TFAM GPR65 SEC31A TJP1 HYLS1 RSPH6A CCIN SCGB1C2 SACS KIF18A SPECC1 RNF149 THAP10 OR8D4 CD28 GSPT1 TOX2 EIF2B2 CHCHD3 COL3A1 TIPE2 CUEDC1 WWOX CDC27 RANBP6 SBF2 SDAD1 NOS1AP SYCP2L SFXN5 CD1A CCDC50 NME7 CAST OCSTAMP H6PD CYP26A1 CEP44 LRRC49 EPYC ZNRF1 FAF2 NUGGC LY9 EIF2B5 GPN1 BLVRA STAP1 PSMC3IP SIRT1 TPM1 ULBP2 THAP9 CHRNA1 CCDC59 NRAP PSMC2 ACVR2A CNTRL ARIH2 NPIPB3 IPCEF1 THOC1 DTHD1 R3HDM2 GPR171 SURF6 ITFG2 CPEB3 FCER1G EXD2 LMO7 CANT1 DPY19L4 ANXA1 ENPP2 POLR3B KLHL20 PPFIBP2 EXPH5 ZNF563 CCL15 DPEP3 WDR24 NPAS4 NPIPB5 CCDC146 ZBTB20 IFT38 CFAP20 RIN3 UTRN COA6 SSH1 LTF OTOP2 CLEC7A SYS1 PRKCI CFAP54 CHFR DHX8 DOHH TRIP11 CCR2 H4C4 DPM2 BTRC NR3C1 TSHR SHQ1 TRIM40 TMEM267 ZNF784 GVQW3 RANBP9 ILF3 METTL25 SC5D C1orf105 CD55 BLZF1 ARHGAP15 PLEKHG1 FAM8A1 AFF3 PCDH1 CDADC1 WDR47 NPIPB12 FILIP1L APTX USP30 DYNC1I2 C4BPB JSRP1 SAA2 TBL1XR1 FAM184A EVI5 ANK2 SIRT4 STBD1 KIF21B SPOP NCAPD3 GHRL KLRD1 IPO4 SNTB2 RAB3GAP1 SUN1 P2RX5 ATP5MC2 SAXO1 ZNF397 VPS41 LONP2 CCR1 NUF2 H2BC6 RAD18 RFFL RNF139 TNIP3 TSACC PROSER3 EXOC3L1 HKDC1 MOSPD3 SAA2-SAA4 EFHB KDM8 DEFB108B TMTC2 HOPX ABHD12B HPSE2 WDCP ABHD2 NCOA7 ARL6IP1 RIN1 CD101 MRPL16 CNTN1 DNAJC5B FUCA1 ATP2C1 TTC39C CYP51A1 ENPP5 NLK ZNF230 HMCES GPALPP1 HSD11B1L TIGIT NT5C1A H1-6 NR4A1 CA13 TTC7A EVC2 RGS1 SYCP3 NUFIP1 ACTR6 RPA3 RGL4 MYOM3 CIROZ TADA1 SMARCAL1 COMMD2 CBLL1 SPTY2D1 SRM APP DSTYK ZNF501 HYCC1 SIKE1 AARS2 PTK2 EGR2 CLIC3 COPS8 SUGCT SLFN12L OR4D11 RRAGA CLN3 ATP12A PRDM1 RAB38 ZSCAN31 COPZ1 CLDN12 MGP VTA1 NMBR PDGFB ZBTB45 APOBR COMMD1 RGS5 COX6C MED23 CRNKL1 CCR5 ELP3 GTF2B ZNF529 SEMA4D RAD9B EXOSC9 CCT3 TMBIM4 TAAR1 DEF6 HELQ PLCB1 NEGR1 THAP12 ITM2B SYNE1 INTS10 PRPF31 NPIPB6 MFF CFAP61 NSUN6 NPIPB11 GORASP1 HECTD1 MCFD2 RGS14 MRPS18C SNAP29 ABCF2-H2BK1 UCP3 MMP9 VPS26B FHIP1A PIGK STK11IP PGAP1 GPR18 FBXO17 HELZ2 SPATA4 FSD2 NOXA1 ZSWIM6 TAS2R50 OXR1 PLD4 ZNF19 ODR4 ZCCHC14 GSTCD MRPS23 NID1 REXO2 LSM3 RPL11 TIMM17A ZMYM4 PEX12 PTPN22 BRIX1 STAU1 CCDC121 SMYD4 CDH1 NPIPB4 RCC1L FOXJ3 SCAND3 MAL2 SLC24A1 PI4KA NCOA1 LIPT1 MPLKIP CD2BP2 UTS2B RPA1 IL33 SLC31A1 KBTBD6 UBASH3A ARL5B GTF2A2 SLCO3A1 FBXO8 CEP19 TPR ZNF302 SDSL IL1RN MEGF8 HSPB6 DMWD RILPL1 COPS4 MRPS14 SLC26A11 JAML ELAVL3 RAB4B DDX27 CSDE1 ZNF350 HNRNPA1L2 TTC33 EMB ZNF541 BANK1 TFPT THUMPD3 SLC4A4 EPHB2 NUP133 SNAPC3 ATP5F1B PRDM10 KLRK1 CASP8AP2 YJU2B RNF151 WWTR1 HIF1AN CP ZKSCAN4 TNKS SPTLC3 CCDC124 BCO2 ABCF2 COASY ERO1A FASLG SLC12A3 TTLL12 UBQLN4 OGG1 MMS22L CD36 DUSP19 WHAMM MS4A15 FKBP15 MDM4 LGALS2 TMPRSS3 TEX12 KDM3A KRR1 MICOS13 MIA ABCB1 NEURL3 FRA10AC1 SLC17A1 NAT10 LAMTOR2 VPS72

Column: JMV-95-0-s003.xlsx-Table_S2-Unnamed_2
Caption: are selected. All genesets used in this study are provided in Supporting Information: Table **S2**  Supporting information  Click here for additional data file
Genes (129): MSC PLCG2 MEF2D COTL1 DCAF17 CFLAR CYTH1 RUNX3 CIMAP1B CDC42EP3 MGAT5 ALPK1 RCSD1 RAP1A TNFAIP8 DRAM1 B4GALT6 P2RY8 IKZF3 RFFL LGALS14 FBXW7 APOLD1 CCDC12 BCL2 PMAIP1 BID CCDC167 HVCN1 SLAMF1 MDFIC SUSD6 ANKRD44 MYL12A TPD52 B3GNT2 MYC UGCG SMG9 LRCH1 TNFAIP3 ETV6 PIK3R5 DUSP22 SEPTIN9 JARID2 POU2AF1 MREG EVI2B ELF1 DNMT3A FOXN3 TMEM131L BMF CSK ATP6V1G1 SCIMP ANKRD37 PLK1 SLAMF7 INPP5D MCL1 INPP4A CD80 PPCDC ARID5B RASGRP3 ENTPD1 PAX5 RSPH14 ARHGAP18 IKZF2 RNF216 B4GALT1 IL22RA2 TNFRSF13B DENND4A CDC42SE2 DAD1 AKAP13 BTLA PTPN1 ARHGDIB RAPGEF1 PLEK SEMA7A RFTN1 FCMR LY86 ATXN1 PDE4B PFDN4 CCDC88C BLNK RHOF AKAP11 CCDC69 NR3C1 SMAD3 IL21R SPAG16 TMSB10 FNBP1 SPTBN1 TRAF1 SLAMF6 FUT8 DENND2D STAMBPL1 IRF2 CAB39 MALT1 PIGC CCDC150 KCNMB2 BLM PTK2B BLK RASA2 TNIP1 SMG6 ZNF217 GLCCI1 TNIK GPR183 TMSB4X USP3 MARCKS GPR55

Column: JMV-95-0-s003.xlsx-Table_S2-Unnamed_3
Caption: are selected. All genesets used in this study are provided in Supporting Information: Table **S2**  Supporting information  Click here for additional data file
Genes (93): CD58 AGPAT5 GRAP ETV6 GRHPR CD74 SLC15A4 PREX1 ARHGAP17 MIEN1 GRAPL TEDC1 TTC27 MSI2 ZNF148 FCHSD2 GATD3 UBALD2 MAP3K14 TEC STIM1 MOB3A KLF13 OR2T35 ZNF318 HLA-DRB1 B2M CNR2 ERI1 MGLL ICE2 ILRUN PIK3R6 RHOH TRAF3 SH3KBP1 MIDEAS SMAP2 RPL32 SERTAD2 PLEKHO1 NDUFV2 DUSP22 OR2T2 S1PR1 ORAI2 CELF2 EHD1 CD70 PTPN6 IRF5 MBP RAD51B TNFRSF8 RAC2 TFEB LAPTM5 BUB3 APBB1IP ST3GAL2 CD86 PTEN SORL1 RUNX3 USP48 GPCPD1 RREB1 POU2AF1 TMSB4X UBC DDIT4 CENPM NCOA3 GPR15 ANKRD46 LCP1 VOPP1 LPCAT1 NDUFA12 TTC9 CXXC5 PTP4A2 HIVEP2 CBY2 MAPKAP1 ST6GAL1 PRPF18 MYO9B PIP4K2A ISCU MAP3K5 GCSAM WIPF1

Column: JMV-95-0-s003.xlsx-Table_S2-Unnamed_4
Caption: are selected. All genesets used in this study are provided in Supporting Information: Table **S2**  Supporting information  Click here for additional data file
Genes (1238): CDCA3 BLCAP CDK17 MAD2L1BP HERC3 AKAP13 DGKA ROBO1 FBXL19 LILRA4 TOB2 TTC9 CUL4B DNMT1 PAPLN ELMO2 SEMA4A ZBED6 NT5C1B IKBKE CDK5R1 ITPKB C1orf122 ATP13A1 HLA-DMB GPR35 ATP6V1C1 TAF10 MBNL1 ACKR4 HMGN1 PPP1CA RTN2 TSLIG1 EIF4G2 TNFAIP8 FGD3 BAZ2B CERS4 ARFGEF2 HSPA8 TPGS1 IFI27 ARSA UBE2C NEU1 NCF4 USP18 CAPN14 COL4A3 ELOVL3 DDB2 CAPN1 CERK FLOT1 TMOD2 TNRC6C SNN MAP6 PIK3R3 VAV1 NIPAL3 STAP1 SPAG5 MYBL2 OGG1 CPNE5 NEDD4 SCRN1 PKNOX1 CCR7 CCAR1 SEPTIN11 DENND2D METAP2 RAB36 NCAPG ZMYND11 NAT1 USP33 PTPN6 MAP3K7CL PPP1CC PTPN18 PHF12 LIPE LIMA1 ARV1 TRPV2 CREB1 SGMS1 SEMA7A LIMD2 MYBL1 CFAP299 SZRD1 TIMELESS ATL1 MPC2 L3MBTL4 YPEL3 FOS PTPRC WBP1L SPINDOC CYB561A3 CD52 CD72 BUB1 HSPH1 CHRNA7 IZUMO4 TTPAL ACTR3 FAM111B FOSB ABCC8 IFI44 OTUB1 CD180 SLC15A2 RGS14 LRRK1 CASP9 RAD52 LNPEP NAV2 PRPF38A CTNNBIP1 STAT1 USP6NL IFI35 PHF11 DGKQ ZNF318 APBA1 ATAD2B RNF31 CRB2 PLXNB3 CPAMD8 ZNF821 MYO1A ZNF596 FKBP15 KIF3B DEF6 NRBP1 ECE1 ATP6V0A1 RGS3 SETDB2 CKAP2 PGBD2 SERPINI1 PSMC3IP MYO9B RAB2A PCDHGA11 SPI1 SEPTIN1 CLOCK GPD2 CDK14 IL12RB1 COL12A1 LASP1 CENPE PAQR4 JAK1 NLK CFL2 KLF12 MARCKSL1 SLC25A34 SLC9A7 FHOD3 RNF19B CHMP1A GPD1 PSEN1 DTX3 ARHGEF1 RCBTB2 CDC27 TMEM184B DNAJB2 PPM1E SLC22A5 FCRL3 BAIAP2L1 ZNF335 ABHD2 DNASE1 GRK5 CLEC17A SLC9A9 LRRC56 PLEKHH3 ABCA3 NEK7 TRIM56 GDPD5 PPP1R18 NDUFC1 ADAR IKZF3 MCL1 ELL3 TACC1 COL23A1 IRF9 TRIM34 CSRP1 AMFR ANKS1B NOL4 LARP7 MYD88 SMIM29 RASGRP3 ANK1 POLR2L NAGK VRK2 ZFP36 CUL3 STK40 EIF2AK2 SH3BP1 CDC25B GOT2 LILRB1 RNF103 PIK3AP1 PAQR8 ANXA6 FMNL2 CORO1A NCAM1 MYLK4 OGFR DAPP1 KMO DAPL1 RGS8 AKAP8L PPP2R5D MLC1 ARHGAP9 BCL6 RGS13 RTP4 OAS2 RAP1GAP2 KATNAL2 MVB12A TNS1 TNFRSF10D CFAP20DC RIT1 DPF1 S100A13 CYP39A1 UNC13B SHISA5 SYT16 MAP4K2 CHRNB2 H4C5 ASB13 KIF5C SERINC2 ZDHHC14 BACE2 SMTN SPATS2 SS18 KIF13A TP53I3 PSMA8 STAT3 SNX2 MS4A1 NSRP1 SLC2A6 KLHL14 ECPAS KANK2 PROX1 KCTD17 HLA-DOB SOAT1 FAM184A CD19 PHF19 EAF2 RASGEF1B RETREG2 DBNL ATP5MG ABCC4 TCF4 AP5S1 AGAP2 EED KAZALD1 LYL1 ADAM29 MAML3 TCF19 CERT1 PPP1R3F SSH3 CSK XPNPEP1 CPT1B RPS6KC1 PPFIBP1 MAP3K11 HSPA1B AZI2 FAM194C CCL4L2 UBA7 CRYBB1 CCNB1 AP3B1 CLIC4 SAMD9L LBH PLEKHF2 UBL3 UGGT1 PTPRJ LMTK3 HSPA1A BPTF CDK5 SLC8A1 IL10 RASA3 SASH3 OSTF1 RAB9B POLD4 PIF1 THEMIS2 TRIM26 CSF2RB WASHC4 TRAM2 GBA1 CDC73 CDC45 GALNT14 FASTKD5 AIFM1 FCGR2B CYTH1 CHRNA6 PIK3CG CD22 CDCA2 SP140 CTSZ MRPL34 DPP3 CYLD ARPP21 PML NDUFS6 GNAI2 C3orf38 RIGI FGD2 ELMO1 OSBPL10 TLR10 BICDL1 TJP2 BTBD2 CHCHD10 CLINT1 NCOA3 TUT7 CCDC69 TJP3 OGDH CAB39L LUC7L UNC93B1 MYL6 WASF2 RAP1A ETNK1 UCHL1 PRKCE DHRS2 FOXD4 SLC30A4 GEN1 SAMHD1 SESTD1 ARF3 IRF2 SRGAP2 NQO2 SC5D TRIM25 CYRIA LAT2 EGR1 PHF3 OVCA2 GABRB3 SLC25A20 SLC16A6 BTK TOR1AIP2 DMKN DCAF12 HACD2 TNS3 FIBP ALDH1A3 CHORDC1 MAP4K4 DECR1 YPEL5 GREB1 AZIN2 CELF6 HVCN1 CHRNA10 IP6K2 ZKSCAN4 ARHGAP30 WIPF1 CORO2B INCENP NRM NUTM2D ALDOB HDIP1 IFI16 CFAP251 HLA-DMA FMO4 GPS2 IFT27 NCOA5 MPPE1 YWHAB BMAL2 FNBP1 OSBPL11 IRF4 ABI1 LRP1B TPMT MICB SCAMP5 DDX5 TTK RCOR1 FCRLB OS9 TMEM71 ZNF831 DUSP5 VPREB3 PSD3 PEA15 HAUS8 ALDH4A1 UBA1 MGLL E2F5 ITGA5 ZFAND4 VXN PXK DYNC1LI2 NT5C3A CD74 NIN HMMR IFIH1 MOV10 WDR81 ERMAP FMNL3 PRKD3 TRIM5 PSMB8 COBLL1 SH3BGRL OPHN1 TLR6 SPCS2 ZNF688 FAF2 EIF4EBP2 C11orf98 USP15 HMCES PGBD5 MSANTD1 MAP4K1 PCDHGB3 PDPK1 HRG SPMAP2 CPEB4 FOXD4L1 SAMD15 STAC3 HECTD4 RIPK1 POLR2A CSRNP3 CCM2 KIF1A TAP1 CHMP5 ELOVL1 PRR11 SMARCB1 TBC1D4 PPP5C ARHGAP35 MKKS AKNA ADAM19 BANK1 NCALD FCRLA UBE2L6 PAG1 HBQ1 KIAA1217 TMEM109 SQSTM1 ABHD8 USF1 RABIF PTPN22 TLDC2 CHD3 HECTD3 SYNM ALDH3B2 VAMP8 NPIPB11 KLHL21 EPHX2 TBX10 LOXL2 CCND3 AIFM2 GBGT1 LPAR2 NMU H4C15 ITM2B HSP90AA1 DMXL1 SLC66A1 ORC6 CARD8 NLRC3 FBXO10 DCAF6 ZNF117 CXCL9 CD70 KIF20A STK17A SYNE2 USP34 MCM5 MYH9 HCLS1 PARVG CDC42BPG ASAP3 ARPC3 CASP1 IL4I1 MAPK8IP2 PHLPP2 NOTCH4 CD164 ERP44 ZC3H12D BRWD3 GPRASP3 SGO2 SHROOM3 PLEKHA2 FSCN1 CMPK2 GFI1B SH3GLB1 JUP NPAS1 ZBED5 OASL MPEG1 CEP164 DNAJB1 PSMD2 MILR1 GDAP1 CCNE1 PLK1 GNAS GBP1 USP12 TPH2 STX7 SEMA4B SNRNP70 IL21R E2F2 RAB5C RIN1 ALDH16A1 SMPD1 CNP WDR35 BCAS4 GSN GGA2 KIF21A RFTN1 RNASEL LHFPL2 MEF2C WIPF2 SSBP2 DOCK8 SYT14 ATP6V0E2 ACP2 ZNF281 PRKD2 PEX6 CLSPN SMIM14 CD79A NTRK3 LIN7A COMTD1 ABCA7 SMTNL1 RASL11A SNX22 IQGAP1 TRIM22 EYA4 IFIT1 CXCL10 BRSK2 LMBRD2 NADK2 TRIM17 BST2 TERF2 HSH2D MAP2K6 BAZ1A GGNBP2 IRF8 FNDC11 KIF4A GPSM3 WDFY4 METRNL FAM153A FAT3 TFEC CASP4 CELSR1 AP1B1 DOP1A NPR2 ARID4B IFT70A ARPC2 DNAJC7 PCF11 SHFL RRM2 CDC20 MARF1 SEL1L3 PNKD SLC35D2 PPP1R13B CD40 NADSYN1 DGKE PPP1R15A UFD1 IFIT2 SLC12A7 LRCH4 ZC3HAV1 RAP1B MYO1G POU2AF1 CALM1 ENTREP1 CYBC1 BCL2A1 LACC1 ASPNAT RBM6 CROT QRICH2 GMIP LMF2 TEX14 SH2D1A SNX8 NXF1 EHD3 ATP10D LEPROT ATP6V0D1 ITSN2 TMEM140 SIAH2 RSAD2 RASGRF2 CNTN5 EVL NCF1 SLC4A10 PLEK TTF2 GALNT10 NHS FRG2B RGL2 PROS1 MOB1B MBNL3 WAS SLITRK5 PSME2 ABI3 C15orf62 P2RY8 P2RY10 ERBB4 PCDHGB2 SKAP2 ALOX5 DPYSL4 CYBB ACTB SMC1A ACOT7 FCHSD2 BLNK TRAF1 MARCHF5 RASGRF1 LTBP2 COMMD7 GNB3 FBXL20 PARP4 MFSD6 ATP4B INSIG2 DNTTIP1 LPP HMGN2 PSMB9 INVS MCOLN2 APOBEC3D HLA-E NUGGC TAP2 ITGAL PTPRCAP EGFR INO80E ZFP36L1 ATP2A3 KCNN3 HSD17B10 SHCBP1 APC UACA MC1R CCDC88A LGALS3BP CARD11 SECISBP2L TMC6 SYPL1 TUBB2A FGD6 APAF1 ACTR2 LMAN1L RBBP4 FAABTP HNRNPK MADCAM1 GDF11 DTX3L AICDA TEX9 LAP3 LYN RAD51C PSMB2 TRIM69 NUMB CCDC106 AKAP11 MRPS31 RASL10A RXRB ISG20 FLOT2 ALPK1 IFI44L ZNF860 SAT1 GADD45B IRAK4 AKAP12 DCK SART1 MBD2 GPR18 ARHGEF39 TMEM131 ARPC4 OR13A1 ZSWIM8 DNAJC13 CHKB GRAMD4 TNFSF10 HYPK TRERF1 TNIP2 PHOSPHO1 PLEKHG1 TBC1D10C NINL DZANK1 GLRX PGAP6 FCRL1 TXNIP CYTH4 GPRASP2 ANKRD39 TRAPPC10 KLRK1 PDLIM2 PPP1R14C DEF8 ORC1 PECAM1 CD53 RANGAP1 RAB8B CDCA7 SUPT5H INPP1 S100A1 RBM5 TLE5 PALM2AKAP2 HELZ2 CCDC102A TMT1A UHRF1 SLAMF6 DHRS7 LMBRD1 MSL3 FIRRM SLTM SKA1 CNNM3 IFT25 HTR3A VCPIP1 IFI6 CDKN2C NUDT17 ZCCHC2 TRIP12 POU2F3 INPP5D LY86 SFT2D2 CAMP CCDC126 STK38 COX5A FAM219A HSPA1L CD84 TROAP ELF4 CD38 KBTBD8 CUEDC1 CD27 HAMP ELK3 KLHL5 GABRR2 TNFSF15 HNRNPH1 TAOK2 SYNE1 DHX58 ABHD16A CNPPD1 CRYZ PDZRN4 RANBP10 CYP4V2 PSD4 TTYH1 KRCC1 COL7A1 WASF3 ZNF888 INPP4A NBPF1 RNF213 FBXO9 PLGLB2 N4BP1 FCGR2C ACOT9 OAS3 BRI3BP FRRS1 PPP1R12C OAS1 ACSL5 TMSB15B ARMH1 SAMD9 PIK3R1 PBXIP1 KIFC2 SLC44A2 TRIM21 NOD1 AIM2 NCF2 SLC27A3 ARPC1B MX2 IL40 PARP12 ZNF106 ACAP2 SPC25 MROH8 LPCAT1 NCOR2 DAAM1 BCL7A MCTS1 MACO1 BORCS8 SPIB RBMXL1 CALCOCO1 USP20 VASP PTPN7 FAM168A KCNMB4 LAPTM4A BIK C6orf62 TMEM156 BRAT1 TAS1R3 SLC49A3 PLIN3 KCNH3 APOL3 CHMP3 TRIM38 SH3BP5L MYO1E LPXN RECQL5 TXNRD2 IRF7 IKZF1 ITGB7 LSAMP TRMT1L PSRC1 SLC35D1 CFL1 LRP10 CD69 HSD17B6 ARHGAP27 DEGS1 PRPSAP1 TDP2 SP140L LPAR5 SLC46A3 EOGT SERTAD1 RNF11 BCL10 MDGA1 KPNA2 VNN2 LONRF2 TK1 MRPS6 TSPOAP1 CCNE2 CLTC TBC1D2 SLC13A4 RND1 FLI1 ZNFX1 GNA12 GTF2A1 MBD4 UBE2J1 IQCE MAP2K5 HNRNPLL DENND1B ADAM28 NFAT5 SP110 ANKRD23 ZNF608 EGR2 TECPR2 DMD BRWD1 TTC7A VEZF1 RB1 ARHGAP18 EIF4E1B IRAG2 FRAT1 CROCC TEP1 DDR1 ATP9A PRR29 SPP1 MED29 TP53INP2 IL10RA MICAL1 PPP2R5B COL9A3 SHKBP1 NDC80 MAFA LSM10 PDLIM7 LGALS9 PPP6R1 TLR1 TOB1 BASP1 HEMGN RABGAP1L SIRT7 GABARAP ORMDL2 HSPBP1 VCF1 THTPA BFSP2 ATOSA PIGW VIPAS39 TUBB4B PAX5 B3GNT2 PTPRU SIPA1L3 MTCL1 IDH3A EVI2A ASF1A STAT2 BNIP5 ILDR1 ADI1 SP100 TSC22D4 MGAT3 KCTD11 FRMD8 HEXIM1 VEZT PAF1 ALOX15 SCAMP2 GNB2 PARP10 NINJ1 MYL4 XAF1 RRAGA MOB3A UTRN SEMA4D SLC7A7 APOBEC3G PSMD12 TUBA4A RNF144B GSTK1 RMC1 PRKACB HDAC9 KIF18A SLX4 CDC42SE1 C19orf38 RUBCN BPIFB2 VGLL4 NLRP4 ACTR1A RNF24 TCL1A TSC22D1 CHIC2 CD86 TYK2 ADPRHL1 NCKAP1L CRIP1 HEPACAM2 FCER2 MUC6 MTA2 MED27 ARHGEF2 UBE2H PLCG2 COMMD3 ADARB1 AKAP6 KIFC1 PEX5 DOK4 SLX4IP CASP3 IFT57 OTOF RABEP2 ELF1 TRAF5 ACY3 SCIMP PARP9 IFIT3 MYEOV DOCK10 APOBEC3C CEP126 KLHL6 ISG15 EVI2B DYNLL1 CBL MADD DENND4A SLX1B TRANK1 CPEB3 SLC44A5 EPB41L3 MAB21L3 OMG POR GNAL MTOR WDR1 EVC2 DIAPH1 IL4R CCL3L3 ERCC3 PHF6 ARPC4-TTLL3 GALNS CEP19 PLEKHO2 SYT17 TMUB2 TMEM116 RNFT1 DNAJA1 STXBP2 RRAGD SNTA1 VAMP4 FKBP3 SGK1 TCTN1 SELL RAC2 BTRC RHOH NF1 AP1G1 TAX1BP3
